Source: Rummagene, which extracts columns of genes from supplementary tables. Genes are given as human symbols even where the study used another organism, and not in the table's order.

Genes (48): TRNT1 GALNT9 AKR1E2 SYN3 TBC1D25 BRDT ATP8B3 DHX15 PSORS1C1 CTLA4 MEIS1 DAG1 RING1 RASA3 CST9L KRABD3 ANKRD34B NR2C2 WDR89 MPV17L STK17A GNAS PCYOX1 SYT5 NTM CCNL1 CUX1 PTPRN2 SLC2A9 ZDHHC14 TNNI2 MATN4 CCND1 PURG NABP2 DUS2 SYT8 TMEM151A HOXB4 KCNQ1 ATF1 PIK3CG FOXP1 HSPB7 PCNX1 RFLNB DNAJC27 ZSCAN31
Column: 41598_2021_83185_MOESM1_ESM.docx-1-UCSC_RefGene_Name
Caption: cohort were matched in terms of age, BMI, and Charlson co-morbidity index (Supplementary Table **S1**)  Supplementary Information

Genes (15): CLCN7 KDM2B CTDSPL TNRC6B CCDC81 TRABD DHX30 SFXN3 PPP1R9A ZFP28 VTN MFSD12 MUCL3 ADGRB2 MET
Column: 41598_2021_83185_MOESM1_ESM.docx-2-UCSC_RefGene_Name
Caption: cohort were matched in terms of age, BMI, and Charlson co-morbidity index (Supplementary Table **S1**)  Supplementary Information

Genes (57): CYSLTR1 NOTCH4 TRIM27 SEPTIN8 TMEM51 MAML3 PRR5L CXXC5 HCRTR2 ABCC1 ADORA2B SOWAHD MAD1L1 IFRD1 ROR2 WWOX TREX1 DENND3 TP53RK ERLIN1 TRAF1 PDGFC EHD4 MPO ACACA TIGIT JARID2 ASXL2 CLCN7 ETF1 ARHGEF10 TMEM106A MVB12B MYO1D CTDSPL BSN RTKN ATOH8 BTBD3 SRSF10 PER1 NARF NRP1 HIF3A SLC5A4 PDE9A FRMD6 SSH3 SLC9B2 PITPNM2 USP50 MTHFR NLRC5 BCL2 TNRC6B NPTX2 PPP1R15A
Column: 41598_2021_Article_83185.nxml--UCSC_RefGene_Name
Caption: terms of age, BMI, and Charlson co-morbidity index (Supplementary Table S1). A total of **2**  Top differentially methylated loci in the comparison between patients with asthma and COPD overlap (ACO) and healthy non-smokers (comparison I) in the discovery cohortTNRC6BWWOXROR2TIGITPRR5LTRAF1PDE9ASLC5A4NLRC5ADORA2BNPTX2USP50FAM125BPPP1R15ASEPT8NHEDC2HCRTR2CTDSPLEHD4MAD1L1PITPNM2BSNGPR109B;SSH3MYO1DPER1TP53RKPDGFCTMEM51MPOJARID2SFRS13AABCC1NOTCH4ANKRD58ATOH8NRP1ASXL2INF2;MAML3NARFCYSLTR1ARHGEF10CLCN7TREX1TMEM106AACACAERLIN1RTKNFRMD6BCL2BTBD3TRIM27CXXC5ETF1MTHFRHIF3AIFRD1DENND3

Paper: PMC7930096
